Source: Rummagene, which extracts columns of genes from supplementary tables. Genes are given as human symbols even where the study used another organism, and not in the table's order.

Genes (77): ACVR1B, ADO, ANP32E, APPL1, ARHGAP29, ARID4A, BCL11A, BNC2, CCDC88A, CD2AP, CDC14A, CHMP5, CHORDC1, CNOT6L, COXFA4, CPEB3, CPNE8, CTBP2, CUL3, CXXC4, CYTH3, EAF1, EML1, FAM76B, FOXO3, FRAT1, FXR1, GPATCH8, HLF, JAK2, KRAS, LARP4, LDLRAD3, LMTK2, LRAT, LRRC1, MAPK6, MARCKS, MKLN1, NDEL1, NIPBL, NSMAF, NTRK3, NXPE3, OSBPL8, PDGFD, PDP2, PGAP1, POPDC1, PRR12, PUM1, RAB22A, RAP1A, RPRD1B, SENP6, SH3TC2, SMARCB1, SORCS1, SP1, TAF4, TENT4B, THSD4, THTPA, TOR1AIP1, TPD52, UACA, UBAP2L, UBN1, VCF1, VLDLR, XIAP, XYLT1, ZBTB10, ZC3HAV1, ZNF362, ZNF704, ZNF770
Column: mmc1.xlsx-TargetScan-Unnamed_6
Caption: results of the all target genes according to of each miRNA are given in **Table S1**  Table S1SARS-CoV-2 miRNA targets according to miRDB, TargetScan and miRanda analysis

Genes (68): ADNP, ANKS1A, ATG14, BACH2, BNC2, BTNL3, CCDC136, CCSER2, CELSR2, COL5A2, CRTAP, DDX6, DMD, DNAJC8, EEF2K, EGR3, GABRA4, GPR155, HAPSTR1, HILPDA, HNRNPK, INTS6, KIF24, KLF12, LAMC2, LAMP5, LNX2, LRP6, MAP1A, MEF2C, MMP11, MYO5C, NCAM1, NR4A2, NSD2, NXF1, OGT, PFN2, PHF20, POLR2C, PPP3R1, RAB5B, RPS29, RPS6KA3, RYBP, SCN3B, SEC62, SEPHS1, SET, SLC38A1, SLC39A10, SNX9, SPTSSA, TEAD1, THAP2, THSD7B, TMEM242, TNMD, TNR, TOMM20, TOP1, TULP4, UBE2D2, WNT5A, XYLT1, ZFAND5, ZKSCAN1, ZNRF3
Column: mmc1.xlsx-TargetScan-Unnamed_7
Caption: results of the all target genes according to of each miRNA are given in **Table S1**  Table S1SARS-CoV-2 miRNA targets according to miRDB, TargetScan and miRanda analysis

Genes (273): AAK1, ABLIM3, ACIN1, ACTR1B, ACVR2A, ACVRL1, ADD1, ADM2, AGO1, AMOT, AQP9, AREL1, ARHGEF12, ARID3B, ARL5A, ATP2A1, B3GAT1, BAHD1, BCL2L1, BCL7B, BORCS7, BPIFB2, BPTF, BTF3, BTG2, C6orf62, CA8, CACYBP, CALM3, CALML3, CARD10, CASZ1, CBARP, CCND3, CCNT2, CDCA4, CDK17, CDK6, CDS1, CECR2, CHRDL1, CIT, CLASP2, CLCN4, CNOT6L, COMMD8, CPEB4, CRY2, CSMD1, CUEDC1, CYTH2, DCX, DIP2B, DLGAP4, DNAH6, DNAJA3, DPP10, DPYSL2, DVL1, EDARADD, EDEM1, EEIG2, EFCAB14, EFNB1, EGLN2, ELAC1, ENSA, ERN1, ETFRF1, ETS1, EWSR1, FAM163A, FBXO21, FBXO33, FCHSD2, FGD5, FHIP2A, FNBP1, FOXK2, FOXP4, FRMD4A, FRMD4B, FXR2, GABARAPL1, GANAB, GOLGB1, GPD2, GRIN2A, GTPBP2, GXYLT1, H2AC11, HECW1, HERPUD2, HIC2, HIGD1A, HIPK2, HIPK3, HNRNPA3, HRH1, IGDCC4, IGF2BP1, IKZF2, IL17RD, IL6R, ITGA5, JPH1, KCNA6, KCNJ12, KCNN4, KDM4A, KIAA1549, KIF13B, KIF16B, KIF21B, KLHL2, KLHL28, KLK10, KMT2A, KPNA3, KREMEN1, KSR1, KYAT3, LCN6, LHFPL4, LIMCH1, LUZP1, MACROD2, MAF, MAML1, MAMLD1, MAP4K4, MAPK1IP1L, MAPKBP1, MARCKSL1, MBNL1, MDGA1, MECP2, MNT, MRTFB, MSI1, MSRB3, MSTO1, MTCP1, MTPN, MYO5A, NAAA, NACC1, NAIF1, NALF2, NAPA, NAV1, NAV2, NBL1, NDST1, NEO1, NFAT5, NPR3, NR2C2, NYNRIN, OLA1, OPCML, OTUD3, PADI4, PALM2AKAP2, PAQR3, PBX1, PDE4D, PDIA3, PDSS2, PEG10, PEX5, PGAM1, PGS1, PHF13, PHF19, PIK3R1, PLEKHA7, PMEPA1, PPP3CA, PRRT2, PSD3, PSMF1, PTPN1, PURB, RAB1A, RAC2, RAD9A, RAF1, RANBP10, RANGAP1, RASAL1, RAVER2, RBFOX2, RBM15B, RBM3, REEP2, RELT, RERE, RETREG2, RHEB, RIC8B, RIMS1, RTP1, SATB2, SCAMP2, SCN3B, SEC23IP, SEMA6B, SH3PXD2A, SH3TC2, SHB, SHROOM4, SIX2, SLC25A12, SLC25A44, SLC39A1, SLC5A1, SLC9A1, SLITRK2, SMC1A, SMG1, SNX27, SPRED2, SPTB, SRCIN1, SRGAP3, SRPRA, SSH2, STK38L, SYS1, SYT6, TCF4, TEAD1, TIMP3, TM2D2, TMEM109, TMEM123, TMEM150A, TMEM237, TMEM250, TMSB10, TNNI1, TPX2, TRAM2, TRIM11, TRIM37, TRIM45, TRMT10B, TSHZ3, TSTD2, TTLL12, UBE2E1, UBE2J1, UBE2K, UBE2NL, UBE2R2, UBE2V2, UBTF, USP31, UVRAG, VDR, VPS26B, VPS37C, WAC, ZBTB8A, ZC3H12B, ZCCHC2, ZDHHC7, ZFP14, ZNF507, ZNF609, ZNF618, ZZZ3
Column: mmc1.xlsx-TargetScan-Unnamed_8
Caption: results of the all target genes according to of each miRNA are given in **Table S1**  Table S1SARS-CoV-2 miRNA targets according to miRDB, TargetScan and miRanda analysis

Genes (196): AAK1, ABCC4, ACVR2A, ACVR2B, AGK, AKIRIN1, ANAPC16, ANTXR2, AP3S1, ARL14EP, AZIN1, B3GNT5, BCAT1, BCORL1, BDP1, BIRC6, BMPER, BNC2, BPNT2, C1orf21, CADM3, CALM2, CAMK2A, CBFA2T2, CCDC92, CCDC9B, CDC42BPA, CHRNA10, CLCN5, CLTC, COL11A1, COL6A6, CP, CPXM2, CRB1, CROT, CTBP1, CTNND2, CTSS, CYB5B, CYSLTR2, DACH1, DCUN1D1, DENND11, DIXDC1, DLG5, DMD, DNAL1, DSC2, DYNLT3, EEF2K, EFNB3, ELAVL2, EPS8, EXOC4, EYA4, FAM13A, FAM91A1, FBN1, FMNL3, FMOD, FSIP1, FUT9, FZD10, GAN, GBA3, GJD3, GPR155, GRAMD4, GRIA3, GRIA4, GRIK2, H2AJ, HAO1, HECTD1, HNMT, HSPA13, IFT22, IGFBP5, IGSF6, IPCEF1, IRAG1, IREB2, KCNA1, KCTD15, KCTD16, LRATD1, LRP2BP, LRRC26, LRRC4, LRRC58, LSM12, MAN1C1, MAP3K3, MAP6, MC2R, MECP2, MED1, MED13, MED14, MEIS1, MFRP, MLEC, MTCP1, MTHFD2L, MYO5A, MYRIP, NFE2L1, NFIA, NKG7, NME7, NOTCH2, NOVA1, NPM1, NSL1, NUDT12, NUS1, OGN, OGT, OLIG1, ONECUT2, OTUD7B, PAK2, PARD6B, PARP16, PBX1, PCGF3, PCNX1, PDCL, PDIK1L, PGR, PHTF2, PKDREJ, PKHD1L1, PKIB, PLEKHA6, PLEKHG7, PLPPR5, POU4F1, PPP1CB, PPP1R12A, PRKAB1, PTPN11, PTPRB, PURB, RAI14, RBFOX3, RBIS, RBMXL2, RIMS2, SATB2, SCML4, SEC14L5, SH3TC2, SHE, SLC12A5, SLC30A8, SLC5A7, SMU1, SOCS3, SPMIP4, SPON1, SURF4, SYT2, TAC3, TCF3, TCHHL1, THSD4, TMEM39A, TMEM45B, TNRC6B, TOP2B, TOPORS, TPBG, TRAM2, TRPS1, TSPYL4, TSPYL5, TTC9, UBTD2, UBTF, UBXN7, UNK, USB1, WARS2, WDR72, XYLT1, YBX1, YPEL2, YWHAE, ZFPM2, ZIC1, ZKSCAN2, ZNF532, ZNF644, ZNF667
Column: mmc1.xlsx-TargetScan-Unnamed_9
Caption: results of the all target genes according to of each miRNA are given in **Table S1**  Table S1SARS-CoV-2 miRNA targets according to miRDB, TargetScan and miRanda analysis

Genes (85): ABI2, ACSS1, ACVR2A, BAZ2B, BCO2, BMPR2, BNC2, C7, CCDC88A, CCSER2, CDH11, CELF2, CLEC16A, CREB3L2, DDX3X, DDX6, ELMO1, EMP1, FCHO2, FEZ1, FOXJ3, GABRB2, GPR85, H3-3B, HAS3, HDAC4, HIPK2, HOXD1, IGF1R, ILRUN, KCNG3, KPNA3, LEMD3, MACIR, MIMS1, MRGBP, MRPL15, NCBP1, NFIB, NFIX, ONECUT2, PCGF3, PCMT1, PLEKHA2, POLR2J3, PRKAR2A, PTBP3, RAI1, RASSF6, RBM47, ROPN1, SAMD4B, SAMD8, SLC31A1, SLF2, SMIM19, SOCS6, SOS1, SPCS2, SPOCK1, ST8SIA1, STAG2, STAM2, STAT5B, SYCP3, TAX1BP3, TCEANC2, TEAD1, TFAP2B, TIA1, TMEM65, TNFSF8, TRPM7, USF3, USP9X, USP9Y, UTP14C, VSX2, WAC, YWHAE, ZC3H12B, ZC3H12C, ZFAND5, ZIC4, ZNF516
Column: mmc1.xlsx-TargetScan-Unnamed_10
Caption: results of the all target genes according to of each miRNA are given in **Table S1**  Table S1SARS-CoV-2 miRNA targets according to miRDB, TargetScan and miRanda analysis

Genes (626): ABAT, ABCA9, ABCE1, ABR, ACIN1, ACTN1, ACTN4, ACTR10, ACVR1C, ACVR2B, ADAM10, ADAMTS5, ADAMTS6, ADAMTSL3, ADCY1, ADGRB3, ADGRG7, ADGRL2, AFF1, AFF4, AGFG2, AHDC1, AKAP7, AKIRIN1, AKT1, AKT3, AMD1, ANKRD12, ANKRD13A, ANKS1B, ANTXR1, ANXA4, AP4E1, ARHGAP20, ARHGAP44, ARID2, ARID5B, ARL2BP, ARL5A, ARPP21, ASB3, ASB5, ASCL1, ASPN, ATAD2, ATF6B, ATP8B2, ATXN1, ATXN2, B3GALNT1, BACH2, BANK1, BBS7, BCL11A, BCL11B, BHLHE40, BICD2, BMP2, BMPER, BMPR2, BRD10, BRSK1, BSDC1, BTBD9, C11orf58, C21orf91, C9orf78, CACNA1S, CADM3, CALD1, CALU, CAMSAP2, CAPN12, CAPRIN1, CAPZA2, CASZ1, CAV2, CBX4, CCDC89, CCL7, CD1B, CD40LG, CD47, CDC42BPB, CDC42EP3, CDCP1, CDK5R1, CDK6, CDKN1A, CEBPB, CELF1, CELF2, CEMIP, CEP135, CEP63, CGNL1, CHCHD3, CHD7, CHL1, CHMP4C, CHURC1, CLCN5, CLDN14, CLDN4, CLEC3B, CLIP4, CLOCK, CLTB, CNOT2, CNOT8, CNTN4, COL22A1, COL4A1, COL5A2, CPEB3, CPEB4, CREB3L1, CREB5, CRIM1, CRISPLD1, CRTAP, CRTC2, CSAD, CSK, CSMD1, CSMD2, CSNK1G1, CTDSPL2, CXCL16, CXCL8, CYBRD1, CYP26B1, CYTH1, DACT3, DEDD, DGKA, DIPK2A, DKK2, DLAT, DLC1, DLG2, DLG3, DLX1, DLX2, DMD, DMRTC1, DMTF1, DNAJB12, DNMT1, DPYSL2, DSEL, DUSP19, DUSP6, DUSP8, DYRK1A, DZIP1L, ECE1, EDAR, EIF2S2, EIF4G2, EN1, EN2, ENPEP, ENSA, ENTPD1, EPAS1, EPHA2, EPHA8, ERRFI1, ESRP2, ESRRG, ETNK1, ETS2, FABP2, FAF2, FAM222B, FAM241A, FBXL3, FCHSD2, FGF5, FGFR2, FIBIN, FKBP1A, FNDC3B, FNIP1, FOSB, FOXD3, FOXJ2, FOXJ3, FOXK2, FOXN3, FOXO1, FOXP1, FRMD4A, FRS3, FZD5, G2E3, GAS7, GBX2, GEM, GNB2, GOSR1, GPR155, GRAMD1A, GRK2, GTPBP1, GTPBP10, HCFC1, HDAC2, HDAC9, HEATR5A, HECTD1, HECTD4, HEG1, HERC2, HES1, HIPK2, HLF, HOMER1, HOXA10, HOXA11, HOXB4, HOXB5, HOXD3, HR, HSPG2, HTR2C, HUNK, HUS1B, HYAL2, IFIT5, IKZF2, IL10, IL13, IL15, IL17A, IL1A, IL2, IL22, ILK, ING1, INHBB, INSIG2, INSM1, INSYN2A, IQSEC2, IRF2BP2, ISL1, JAG1, JARID2, JUP, KAT6A, KBTBD6, KCNJ2, KCNMB2, KCTD13, KCTD9, KDM5C, KDM7A, KIF26B, KLF12, KLF3, KMT2C, LARP1, LARP4, LARP4B, LATS2, LCA5, LDLRAD3, LDLRAD4, LEMD3, LEPR, LHFPL2, LHX9, LIF, LIN54, LMO2, LMO3, LOXL2, LYVE1, MAF, MAP2, MAP2K4, MAP4K3, MAPK6, MAPK7, MBNL1, MDGA2, MECP2, MED12L, MED15, MEF2D, MEGF10, MEIS1, METRNL, METTL4, MEX3A, MEX3B, MEX3C, MFAP3L, MGAT4A, MID1, MINDY2, MINDY3, MLX, MME, MMP14, MNX1, MON2, MPP7, MRTFA, MSX1, MTR, MTREX, MUC13, MYLK, MYO10, MYO16, MYO6, MYT1L, NALCN, NCAM2, NCK1, NCOA1, NCOA6, NCOA7, NDST1, NEDD4, NEMP1, NEO1, NEUROD1, NEUROG2, NFAT5, NFIB, NFIX, NFKBIZ, NFYB, NIPBL, NKD1, NKX2-2, NLGN1, NLGN4X, NLGN4Y, NMT1, NOMO2, NOS3, NOTCH3, NPNT, NPTX2, NR2F2, NRDE2, NRF1, NRK, NRN1, NTF3, NTN1, NTRK1, NUAK1, NUMBL, NUP153, NUS1, OCIAD1, OCRL, ONECUT2, OSBP, OSTM1, OTUD4, PABPC5, PAIP1, PALM2AKAP2, PAPPA, PAQR3, PAQR5, PARD6B, PARP8, PATZ1, PAX6, PBLD, PCDH10, PCDH7, PCGF3, PCNX1, PDCL, PDE11A, PDE4B, PDE4D, PDE7B, PDHA1, PDPK1, PELI1, PEX5L, PFDN2, PFKFB3, PGR, PHF2, PHF21A, PIGW, PIKFYVE, PITX2, PKNOX1, PLAG1, PLEKHH2, PLPP3, PLXNA2, PMPCB, POGZ, POU3F2, POU3F4, POU4F1, PPARGC1A, PPFIBP1, PPP1R2, PPP1R3F, PPP1R8, PPP2R2C, PPP3CC, PRDM1, PRELID2, PREX1, PRIMA1, PRKCA, PRKCE, PROK2, PRRC2C, PRRG1, PRUNE2, PSMF1, PTBP1, PTBP3, PTGFR, PTP4A1, PTPN11, PTPN12, PTPRF, PTPRJ, PURA, PURB, RAB3A, RAB5B, RAB7A, RABEP1, RAI1, RALGPS1, RAN, RANBP10, RANBP9, RAPGEF1, RAPGEF2, RAPH1, RASAL2, RBFOX2, RC3H1, RECK, RER1, RGMB, RGS14, RGS16, RGS4, RIMKLA, RIMS1, RMND5A, RNF123, RNF214, RNF38, RNF44, RREB1, RRM2B, RSF1, RTKN2, RXRA, RYBP, RYR2, SAMD12, SCN1A, SCN2B, SCN5A, SCOC, SDHAF3, SEC62, SELENOI, SEMA5A, SENP5, SERPINB2, SERTAD2, SETD2, SETD7, SEZ6L, SGK3, SH2D4B, SHANK3, SHE, SHOX, SLC10A7, SLC12A5, SLC16A6, SLC30A4, SLC35B1, SLC39A14, SLC6A14, SLC6A17, SLC7A1, SLC8A1, SLCO2B1, SLIT2, SLIT3, SMAD6, SMARCAD1, SNTB2, SOCS1, SOCS4, SOS1, SOX21, SOX9, SP1, SP3, SP4, SPICE1, SPOPL, SPRY1, SPRY2, SPTLC1, SPTSSA, SRCIN1, SRFBP1, SRPX, SRSF12, SRSF7, SSR3, SSX2IP, ST8SIA1, ST8SIA2, ST8SIA4, STARD13, STC2, STK38L, STX17, STYX, SYNE1, SYP, SYT1, TACC1, TAF4B, TALDO1, TCEAL7, TCF4, TEAD3, TENM1, TET3, TFAP4, TFDP1, TFEC, TGFA, THRB, THSD4, TJP1, TLE4, TMCC1, TMED5, TMEFF1, TMEM109, TMEM123, TMEM181, TMEM26, TMEM260, TMEM267, TMTC1, TMTC2, TNFAIP3, TNFAIP6, TNFSF12, TNRC6B, TOP2B, TOX, TPD52, TPRG1, TRAPPC10, TRAPPC8, TSPOAP1, TXLNB, TXNRD1, UBAP2L, UBE2E3, UBE2H, UBR1, UGCG, ULK2, UNC5B, USP14, USP31, USP34, UST, VAMP2, VNN1, WHRN, WNT16, WNT5A, WNT5B, XCL1, XK, XYLT1, YTHDC1, ZBTB24, ZBTB33, ZBTB34, ZC3H7B, ZCCHC14, ZCCHC24, ZCCHC4, ZDHHC5, ZEB1, ZEB2, ZER1, ZIC1, ZIC4, ZMYM2, ZMYND11, ZNF148, ZNF175, ZNF217, ZNF236, ZNF292, ZNF365, ZNF423, ZNF516, ZNF714, ZNF74
Column: mmc1.xlsx-TargetScan-Unnamed_11
Caption: results of the all target genes according to of each miRNA are given in **Table S1**  Table S1SARS-CoV-2 miRNA targets according to miRDB, TargetScan and miRanda analysis

Genes (64): ACTL6A, ANKRD12, ARF6, ATP2B2, ATP2B4, BICRA, BTG1, CA5B, CHN1, CKMT1B, COL4A5, CPSF6, DMBX1, EED, EIF1B, ERBB4, EVI5, FBN1, GATAD2B, IFNGR2, LIFR, LMO3, LRRC19, NR2C2, PCGF5, PDZD2, PEAK1, PLXNA4, PMEPA1, PPP4R3B, PRPF40A, PRR14, PTPRO, RAB10, RAPGEF5, RBFOX2, RIC8B, RNF38, RNF44, RPS6KB1, RUNX1T1, SEC62, SNTB2, SSX2IP, ST8SIA4, SYT1, SYT9, THAP8, TRPS1, TSPAN6, TXNDC15, UBE2D2, UBE2D3, USP47, VCF1, WDR20, XIAP, YAF2, ZBTB44, ZEB1, ZIC1, ZMAT3, ZNF449, ZSWIM7
Column: mmc1.xlsx-TargetScan-Unnamed_12
Caption: results of the all target genes according to of each miRNA are given in **Table S1**  Table S1SARS-CoV-2 miRNA targets according to miRDB, TargetScan and miRanda analysis

Genes (127): AASDHPPT, ACSL1, ACVR2B, AFF4, AGFG1, AHR, ANK2, ARIH2, ARL5A, ARSA, BACE1, BNC2, C1orf116, CALHM5, CAPRIN1, CCND1, CD28, CIC, CLCN5, COL19A1, CPEB2, CPEB4, CPSF6, CRACD, CREBZF, CRKL, DNAJC21, DSTYK, DZIP1, EFNB2, EIF1B, EIF4H, ELAVL1, ENAH, ENPP6, ENTPD1, EPB41L3, ERBB4, ESRRA, FAM219A, FCHO2, FEM1C, FOXN3, GAB1, GABBR2, GARRE1, GDF10, GOSR1, HMGB1, IGDCC4, IL7, ILRUN, INPP5B, ITGB8, JADE3, JAM3, JPH3, JUP, KBTBD3, KCNJ13, KIAA1217, KIAA1328, KLHL26, KPNA1, LDLRAD4, LRP1, MAML1, MARCHF6, MGA, MMAB, MOB1A, MTF2, NEGR1, NFAT5, NFIX, NIP7, NPTX1, NR2F2, OPCML, OTUD4, PCDH7, PCDH9, PCNX3, PDGFA, PGCKA1, PHF20L1, PKN2, PLCL1, PLPP3, PLXNB1, PMP22, PPP1R9A, PRPF40A, PTPRD, QRSL1, RBM24, RCAN2, RERE, RHPN2, RIMS1, RLIM, RNF11, RNF19A, SCAMP1, SLC38A1, SPRED1, SPTBN1, SRP72, STK24, STK4, STX16, SUSD5, TBL1XR1, TCOF1, TENM1, TMEM150A, TPCN1, UQCC1, VAV1, VWA8, WDR35, XPR1, YAF2, YTHDF3, YY1, ZBTB34, ZNF609
Column: mmc1.xlsx-TargetScan-Unnamed_13
Caption: results of the all target genes according to of each miRNA are given in **Table S1**  Table S1SARS-CoV-2 miRNA targets according to miRDB, TargetScan and miRanda analysis

Genes (497): AAK1, ABCA1, ABCB10, ABCC5, ABCD4, ACTR1A, ACVR2B, ADAM9, ADAMTS6, ADAT2, AGFG1, AGL, AGPAT5, AHNAK, AKAP13, ALCAM, ANKFY1, ANKH, ANKRD13C, ANKRD52, ANKS1A, ANO6, APC, APLP2, ARB2A, ARHGAP26, ARHGAP35, ARHGAP42, ARHGAP5, ARHGEF12, ARK2C, ATP13A3, ATP2C1, ATP5MC3, ATP8A1, ATRN, ATXN7L1, ATXN7L2, BAG1, BAZ2B, BBS10, BCLAF3, BCO1, BEND4, BET1, BHLHE41, BMP2, BNC2, BRSK2, BRWD1, BSN, BTBD7, BTG2, C2CD4A, C2orf42, CA10, CACNG2, CAMTA1, CASK, CASKIN1, CCDC117, CCDC191, CCDC85A, CCDC92, CCNY, CCSER2, CDC14A, CDC42EP3, CDK17, CDKL2, CEP350, CHURC1, CIT, CLEC3A, CLEC3B, CLIP1, CNBP, COBLL1, COL4A4, COX11, CPD, CPEB2, CPEB3, CPLX2, CPSF6, CREBBP, CRIM1, CROT, CTBP2, CTSS, CYB561D1, CYP20A1, DBT, DCAF12, DCAF16, DCAF5, DCUN1D1, DDX3X, DDX3Y, DENND10, DENND11, DENND4C, DENND6A, DIAPH2, DNAJB9, DNAJC27, DNAJC7, DNAL1, DNM3, DNMT3B, DOCK4, DPY19L3, EEF1AKMT2, EEF2K, EIF4G3, EIF5A2, ELAVL2, EMC4, EMSY, ENAH, EPAS1, EPHA4, EPS15, EXTL3, EYA4, EZH1, F3, FAM117B, FAM120C, FAM163A, FAM168B, FAT3, FBXO8, FCHO2, FERMT2, FGF7, FKBP1A, FNDC3B, FNIP2, FOXA1, FRAT2, FRMD6, FRYL, FYCO1, FYTTD1, FZD4, GABBR2, GALNT4, GEMIN8, GIGYF2, GJC1, GLS2, GNAI3, GOLGA3, GOLM2, GPATCH8, GPR137B, GPR137C, GPR160, GRIA2, GRIA4, GRPEL2, GRSF1, GSE1, GTF2E1, GXYLT1, H1-0, H3-3A, HAPSTR1, HIPK1, HIPK2, HMGCS1, HMGN5, HNRNPA3, HNRNPH3, HS6ST2, HSDL1, HTR5A, ICA1L, ICOS, IKZF4, IL1RAP, INIP, INPP5B, INSIG2, INVS, IP6K1, IRS2, ITGB1BP1, ITSN2, KAT6B, KCTD10, KDM7A, KIT, KLF3, KLHL14, KLHL2, KLHL24, KLHL28, KLHL32, KPNA3, LDB2, LDLRAP1, LIN54, LITAF, LIX1L, LMLN, LMO3, LMX1A, LRATD2, LRCH2, LRFN5, LRRK2, LSM12, LTN1, LUZP2, MAFB, MAP2, MAPK1, MAPRE1, MARS2, MAT2B, MBNL2, MBTPS1, MCHR2, MED13L, MED14, MEX3A, MFAP3L, MIMS1, MINDY2, MINK1, MLLT6, MPDZ, MRFAP1, MRPS16, MSH6, MSRB3, MTF1, MTMR10, MYC, MYCBP, MYLIP, MYO10, MYO1D, NAA50, NBEAL1, NBL1, NCAM1, NDN, NDUFB6, NECAB1, NEDD4, NEGR1, NETO2, NEXMIF, NFAT5, NFKB1, NHS, NIBAN1, NIPAL3, NPAS4, NPAT, NR2C1, NR2F2, NRP1, NSFL1C, NT5C, NTRK2, NUP35, NUS1, OMG, OSM, OSTM1, OTUD4, OTULIN, OTX1, OXR1, PABIR1, PAG1, PAIP1, PAPPA, PARVA, PCDH10, PCDH19, PCDHA1, PCDHA10, PCDHA11, PCDHA12, PCDHA13, PCDHA2, PCDHA3, PCDHA4, PCDHA5, PCDHA6, PCDHA7, PCDHA8, PCDHAC1, PCDHAC2, PCGF3, PCNX1, PDE4D, PDE7B, PEX12, PEX5L, PGR, PIK3CD, PIP4K2C, PKD2, PKHD1, PLCXD3, PLPP5, PLXNA2, PMEPA1, POLR3G, POU4F1, POU4F2, PPARD, PPM1A, PPP1R1C, PPP1R3B, PPP1R42, PPP2R5E, PPP3CB, PPP3R1, PRDM12, PRKCA, PRKCE, PRKD3, PRPF40A, PSD3, PTBP1, PTEN, PTGDR, PTMA, PTPN3, PURB, RAB11FIP1, RAB11FIP2, RAB2A, RAB5B, RAB6A, RABGAP1, RALGPS1, RAP1B, RAP2C, RASD1, RASL11B, RBBP5, RBM24, RC3H1, RCOR1, REV3L, RFXAP, RGMB, RIC8B, RNF180, ROBO1, RPE, RPS6KB1, RTKN2, RUFY2, RUMY2, RUMY4, RUNX2, SAV1, SCML4, SDC1, SDC2, SEMA6A, SETD1A, SFRP2, SGMS1, SH2D5, SH3BP4, SH3PXD2A, SHE, SIPA1L2, SIX4, SKP1, SLAIN2, SLC16A3, SLC24A3, SLC39A10, SLC4A4, SLITRK2, SLMAP, SMAD4, SMC5, SMOC2, SMU1, SNX27, SOCS1, SOCS5, SORBS1, SOX5, SPAST, SPEN, SPOCK2, SRCIN1, SREBF1, SRSF1, SRSF12, ST13, STAG1, STAT3, STC1, STK35, STK38L, STOML2, STRIP2, STYX, SULF1, SURF4, SYNM, SYT6, SYTL4, TAOK3, TAPT1, TBC1D20, TBX3, TEAD1, TFEC, THRB, TIAM1, TLR2, TMEM135, TMEM158, TMEM25, TMF1, TNFRSF21, TNKS2, TNRC6B, TOB2, TRAPPC14, TRIB1, TRIP11, TRPC4AP, TRPS1, TRPV6, TSC22D3, TSEN15, TTN, TVP23B, TXNDC12, UBASH3B, UBE2D3, UBE2K, UBE2W, UBE3A, UBR3, UGDH, UNK, UQCC1, UQCRB, USP10, USP15, USP24, VASP, VMP1, WDR43, WHRN, WNK1, WWC3, XIAP, XRN1, YOD1, YTHDC2, YY1, ZBTB18, ZBTB38, ZBTB8A, ZBTB9, ZC3H14, ZC3H6, ZC3H7B, ZCCHC14, ZEB2, ZFAND3, ZFHX4, ZFP36L1, ZFPM2, ZFX, ZFYVE9, ZMAT1, ZMIZ1, ZMYND8, ZNF148, ZNF2, ZNF280A, ZNF318, ZNF507, ZNF512B, ZNF608, ZNF770, ZPBP2, ZXDC
Column: mmc1.xlsx-TargetScan-Unnamed_14
Caption: results of the all target genes according to of each miRNA are given in **Table S1**  Table S1SARS-CoV-2 miRNA targets according to miRDB, TargetScan and miRanda analysis

Genes (473): AAK1, ABHD2, ABI2, ACAP2, ACHE, ACOX1, ACSL1, ACTN1, ACVR1, ADAMTS5, ADCY9, ADGRG6, ADGRL1, AEBP2, AFF3, AGL, AICDA, AK5, ALCAM, ALDH1A2, ALDH1A3, AMOTL1, ANGEL2, ANK1, ANTXR2, APPL1, ARGLU1, ARHGAP18, ARHGEF12, ARPP21, ASH1L, ASPHD2, ASXL1, ATG5, ATP6V1B2, ATP7A, ATRX, ATXN1, ATXN7L1, AZIN1, BCL2L11, BCL7B, BDH2, BICD2, BIRC6, BIVM, BNC2, BPTF, BRWD1, BTBD3, BTC, BTRC, C17orf67, C18orf32, C1QTNF7, C1orf21, C21orf91, C5orf24, C6orf62, CALCRL, CALD1, CAMK1G, CAMK2A, CASKIN2, CBFA2T3, CBL, CBX4, CCDC120, CCDC25, CCDC50, CCDC93, CCNL2, CD28, CD36, CD96, CDC23, CDK17, CDKN1B, CEP170, CEP350, CFAP157, CHD1, CHD9, CHM, CHML, CHN2, CIT, CLCN4, CLCN5, CLDN1, CLDN8, CLEC5A, CLTRN, CLVS1, CNNM1, CNOT6L, CNTN2, COL4A1, COL6A6, CPEB2, CPEB4, CREB5, CREBRF, CREBZF, CSF1R, CSNK1G2, CSRNP2, CTDSP2, CTDSPL, CYLD, CYP7B1, DCAF7, DCX, DDX46, DDX60L, DENND11, DGKB, DGKI, DHX15, DIAPH1, DIS3, DLEU7, DMC1, DMRTA2, DNAAF6, DNAJA4, DNM3, DNMBP, DOCK8, DTX3L, DUSP19, E2F3, E2F7, EDEM3, EFCAB14, EFHC1, EGR3, EIF1AD, EIF5A2, ENAH, ENC1, ENOPH1, EPAS1, EPM2AIP1, EPS15, ERC1, ERMP1, ETF1, EXTL3, FAF2, FAM124B, FAM229B, FAM81A, FAT3, FBXL3, FBXO11, FBXO22, FCHSD2, FECH, FKTN, FOXJ3, FOXK2, FOXN3, FOXO3, FRMD4A, FZD4, FZD8, GALNT10, GALNT17, GAPVD1, GATA4, GATAD2A, GDAP2, GDF11, GGA2, GIPC2, GLCE, GLI2, GLIS3, GNG2, GOLGA2, GPR68, GRIA2, H1-7, HAO1, HECTD3, HEG1, HELZ, HGSNAT, HIPK2, HLA-DQA1, HLCS, HLF, HP1BP3, HYCC2, IGF2BP1, IKBIP, IL17RD, INO80, IRAG1, JADE1, JAM3, KCNG3, KCNJ13, KCNMA1, KDM6B, KGD4, KHDRBS2, KIAA1549, KLF11, KLF7, KLHL3, KLHL31, KLRC4, KRAS, KREMEN1, LAGE3, LDLRAD4, LHFPL4, LHFPL6, LHX9, LMLN, LMX1B, LPL, LRCH2, LRP6, LRRN3, LSM12, LSM5, LTBP2, MAF, MAP1A, MAPK4, MBNL1, MBNL3, MBOAT2, MID1IP1, MKRN3, MLLT6, MME, MMP15, MMP16, MN1, MOSPD1, MRPS16, MSRB3, MTAP, MTMR7, MTPN, MTR, MTSS2, MVB12B, MYH11, MYO5A, MYT1L, N4BP1, NAA25, NAALADL2, NANOS1, NAV3, NCAM1, NCOA6, NDRG4, NEO1, NEU3, NEXMIF, NFAT5, NFIB, NINJ2, NIPA1, NMT1, NOL4L, NONO, NPL, NRK, NRSN1, NT5E, NUP153, OPCML, OPN5, ORC6, OTP, OTUB2, OTUD3, PA2G4, PABIR1, PAIP2B, PAK2, PALM2AKAP2, PANK3, PAQR8, PARD6B, PARP16, PARP6, PCDH10, PCNX1, PCSK2, PCSK7, PDE10A, PDE4D, PDE5A, PDP2, PDSS2, PEX26, PGLYRP4, PGR, PHF19, PHKA1, PI4KB, PIF1, PIKFYVE, PIP5KL1, PITPNB, PJA2, POGZ, POU2F3, PPM1B, PPP1R12B, PPP1R9A, PPP2R1B, PPP4R3A, PPRC1, PRAG1, PRICKLE2, PRKAA2, PSD3, PTEN, PTGR3, PTMS, PTPRE, PUM2, PURB, PXT1, QSER1, RAB1A, RAB22A, RAB2A, RALYL, RANBP2, RANBP3, RAP2A, RBBP4, RBM28, RDX, RFX4, RGS7BP, RHBDF1, RIGI, RIMS2, RLF, RMDN1, RNF11, RNF139, RPS6KA3, RSU1, RTKN2, RUNX3, RYBP, SAMD5, SASH3, SCD5, SCN8A, SEC62, SEMA3A, SEMA5A, SEPTIN6, SERBP1, SERTM1, SETDB1, SF3A3, SGIP1, SH2B1, SH2B3, SH2D1A, SH3TC2, SHOC2, SKA2, SLC1A2, SLC1A5, SLC25A44, SLC33A1, SLC35B1, SLC38A2, SLC38A4, SLC5A12, SLC7A8, SMAD2, SMC5, SMCP, SMG1, SMOC2, SNPH, SNTB1, SNX31, SORT1, SPART, SPRY3, SRCIN1, SRF, SRGAP1, SRRM4, SRSF3, SRSF6, SS18L2, SSR1, SSTR2, ST7L, ST8SIA1, SUDS3, SULF1, SWAP70, SYDE1, TAFA1, TANC2, TANGO6, TAX1BP1, TCF4, TERF2, TGFBI, TIMCC, TLE4, TLK2, TM9SF4, TMEM202, TMEM218, TMEM97, TNPO1, TNRC18, TRAK1, TRIM13, TRPC4AP, TSC1, TSPAN12, TSR2, TTC7B, TWIST1, TXLNB, UBASH3B, UBE2B, UBE2D2, UBL3, UBR3, UBXN4, UNC45B, USF3, USP37, USP45, VAPA, VCP, VGLL3, WASF3, WBP11, WDR43, WFDC1, WIPF2, WNT8A, XPNPEP3, XPO1, ZBTB6, ZDHHC23, ZHX3, ZIC3, ZIC4, ZMYM6, ZNF23, ZNF318, ZNF385A, ZNF436, ZNF516, ZNF618, ZNF639, ZNF710, ZNF740
Column: mmc1.xlsx-TargetScan-Unnamed_15
Caption: results of the all target genes according to of each miRNA are given in **Table S1**  Table S1SARS-CoV-2 miRNA targets according to miRDB, TargetScan and miRanda analysis

Genes (330): ACTA1, ACVR1C, ADGRG6, ADRA1D, AGFG1, AHNAK, AHSA1, ANKIB1, ANKRD12, ANKRD28, ANOS1, ARHGAP44, ARHGEF6, ASCL1, ASF1A, ATP13A3, ATRN, ATXN7L1, B4GALT5, BACH2, BAP1, BCL2L1, BCL7A, BHLHE41, BICDL1, BIRC6, BMF, BRD10, BTBD7, CALM1, CAPRIN1, CAV1, CCDC149, CCDC6, CCDC82, CCNB1, CCNE2, CCNK, CCNT2, CDCA5, CDH2, CDON, CEBPD, CEP170, CHD3, CHL1, CHMP7, CIT, CLASP2, CLDN11, CMIP, CREB5, CRTC1, CTBP2, CTNND1, DAB2IP, DCBLD2, DCLK2, DCUN1D1, DDX3X, DGKD, DIP2B, DIRAS2, DLGAP4, DLX1, DLX6, DNAJC13, DOCK4, DSCAML1, ELAVL2, ELF3, EN2, ENSA, EPHA7, ETV1, ETV4, EVI5, EZH2, FAM110B, FAM43A, FAM76B, FBRS, FBXL16, FBXO8, FBXW11, FMNL3, FMR1, FNIP1, FOXJ3, FOXO3, FOXP1, FRMD4A, GABBR2, GABPB2, GABRA6, GBF1, GFRA2, GLCE, GLIS3, GOLGA2, GOLM2, GPM6A, GRHL1, GRHL2, GRID1, HMGB3, HP1BP3, HS6ST1, HSPA12A, IGF2BP2, IKZF4, IL1RAPL1, INO80, IQCK, IRF6, ISCU, ITGB8, IVNS1ABP, JAG2, JUN, KCNJ6, KCNK1, KCNMA1, KCTD13, KDM4B, KIF21B, KLF13, KLF15, KLF9, LHFPL2, LIN28A, LIN54, LMO3, LRIG1, LRRC1, LUC7L3, MAB21L2, MAP3K2, MAP4K3, MAPK8IP3, MARK1, MAX, MEN1, MGAT4A, MIDEAS, MKLN1, MKNK2, MLEC, MNT, MPHOSPH8, MRTFB, MTF1, MTMR3, MTMR6, MTSS2, MXD1, MYT1L, NACC1, NADK, NBEA, NCOA2, NDEL1, NDNF, NFATC1, NKAIN2, NKTR, NPHS1, NR2C2, NRF1, NRIP1, NUFIP2, NXPH1, NYAP2, ORMDL2, OTX2, PAPPA, PAQR5, PCCA, PCDH17, PCGF2, PCNA, PDE3A, PDE4A, PDE4D, PDS5A, PEA15, PEDS1, PHF13, PHTF2, PI4KA, PIAS3, PIK3R1, PITPNB, PLAG1, PLEKHF2, PMP22, POGZ, POLR2J, POM121, POM121C, PPFIBP1, PPP1R12A, PPP2R2C, PPP2R5C, PPP2R5D, PPP3R1, PRR12, PSMA5, PTCH1, PTPRB, PTPRJ, PUM1, PXDN, RAB35, RAB3A, RAB6B, RAI1, RAPGEF2, RARA, RARB, RASGRF1, RBFOX3, RBPJ, REXO2, RGL1, RGMA, RGMB, RIC8B, RIMS3, RNF139, RNF38, RNF4, ROCK1, RPL19, RPL7A, RSPO2, RSRC2, SARNP, SCN2B, SCN3A, SEC62, SERPINB7, SGK3, SLC20A2, SLC25A12, SLC25A26, SLC32A1, SLC35F1, SLC4A4, SLC4A7, SLC7A1, SLCO4C1, SMARCA2, SMC6, SNX13, SORBS1, SORBS2, SORT1, SOST, SOX1, SOX11, SOX2, SPIRE2, SPOPL, SPRY4, SRSF12, SRSF3, SSH2, SSTR1, SSX2IP, STXBP5L, SULF1, SUMO2, SUZ12, SVEP1, SYNGAP1, TACSTD2, TAL1, TASOR, TBC1D14, TBC1D4, TBL1XR1, TBX2, TBX3, TEAD1, TGFBR1, THBD, TIAM1, TMEM135, TMEM165, TMEM236, TMEM248, TNFAIP3, TNKS2, TNRC6B, TOMM20, TP53INP1, TRIB1, TRIM67, TRIR, TSNAX, TTN, UBE2G1, UBE2K, UBE2T, USP31, USP32, USP6, VAPB, VAV2, VEGFA, VLDLR, VSX2, WDR37, WDR7, WDR82, WNT5A, YPEL2, YWHAZ, ZBTB20, ZBTB7B, ZCCHC24, ZFHX4, ZMIZ1, ZMIZ2, ZNF217, ZNF331, ZNF518A, ZNF574, ZNF654
Column: mmc1.xlsx-TargetScan-Unnamed_16
Caption: results of the all target genes according to of each miRNA are given in **Table S1**  Table S1SARS-CoV-2 miRNA targets according to miRDB, TargetScan and miRanda analysis

Genes (288): ABCA1, ABHD3, ACSL1, ACVR1C, ADAM10, ADCY1, AFF3, AGAP1, AKAP13, AMOTL2, ANKIB1, ANKRD52, ANKS1B, APCDD1, APOLD1, ARHGAP24, ARK2C, ARL4C, ARX, ASF1A, ASH1L, ATM, ATP13A3, ATP2C1, ATRN, ATXN1, ATXN7L1, AZIN1, BCAT1, BDNF, BEND4, BICRAL, BRWD1, BSN, C4orf46, CACNA1C, CARMIL1, CAST, CCDC170, CCDC178, CCDC47, CCND2, CCT6A, CDC14B, CDC42BPA, CEP20, CEP350, CILK1, COL11A1, COL12A1, COL4A4, COL5A1, COL5A2, CPEB2, CPEB4, CR1, CSDE1, CTSC, CUL3, CYRIB, DAB2IP, DBT, DCP2, DCUN1D1, DDAH1, DDX3X, DEK, DIAPH3, DOCK3, DPY19L4, DPYSL2, DYRK1A, DZANK1, E2F2, EDEM3, ELL2, ELOC, EML4, ENAH, ENOX2, EREG, F13A1, FAM76A, FAM91A1, FOXC1, FRK, FRMPD4, FRZB, FUT9, FYCO1, G2E3, G3BP2, GABPA, GINS3, GPATCH8, GPRC5B, GRIA4, HACE1, HAPSTR1, HEG1, HERC3, HIGD1A, HIPK1, HIPK2, HMGB1, HMGCS1, HNRNPM, HNRNPU, HOXA3, HOXC8, ICOS, IGF2BP1, INSL5, IPO5, IQCE, IRF1, IRS2, ITPKB, JADE1, KBTBD8, KCMF1, KCNG3, KDM4A, KLF12, KLF13, KLHL20, KPNA3, KPNB1, KRT76, L2HGDH, L3MBTL3, LCOR, LDLRAD4, LIFR, LIN54, LMTK2, LONRF2, LONRF3, LPP, MACIR, MAF, MARCHF11, MARCHF7, MET, MEX3B, MIGA1, MLEC, MMAB, MNMIP1, MOB3B, MPPED2, MTMR9, MTPN, MYT1, NAA25, NBEA, NCAM1, NCOA1, NECAB1, NFYA, NFYB, NHERF2, NLGN4X, NLGN4Y, NMT2, NPAT, NSD3, NUAK1, OSBPL5, OTUD3, PABPC3, PAK2, PAK6, PAN3, PAQR5, PCDH19, PCLO, PDE11A, PDE4D, PDE7A, PDGFRA, PHACTR4, PHC3, PHF3, PHYHIPL, PIK3CA, PISD, PNN, POGLUT1, POMT2, POU6F1, PRICKLE2, PRKAA2, PRKD3, PRRC2B, PTGFRN, PTPRE, PTPRJ, PTPRZ1, PURB, PXDN, R3HDM2, RANBP2, RANBP9, RAPGEF2, RAPH1, RBFOX1, RBFOX2, RBM12, RBM12B, RCOR1, RCOR3, RFX7, RICTOR, RIF1, RNF166, RUNX1, SALL1, SEMA6B, SEPHS2, SERTAD2, SH3RF2, SH3TC2, SHANK2, SHTN1, SIX4, SLBP, SLC6A6, SNX16, SORCS3, SOX11, SPOCK1, SPRY1, SRCIN1, SRSF1, STIM2, STX6, STYX, SYPL1, TBL1XR1, TCF4, TCF7L1, TENT4B, TET3, THSD7B, TIA1, TLL1, TMCC1, TMEM184A, TMEM200B, TMEM259, TMEM64, TRIM67, UBE2D1, UBE2N, UBR1, USH1G, USP24, USP31, USP47, VCF1, VCPIP1, VGLL2, VSTM4, VTI1A, WAC, WDR37, WFS1, WNT5A, WWP1, XIAP, XKR4, XPO4, XYLT2, ZAR1, ZBED4, ZBTB34, ZBTB41, ZCCHC14, ZEB2, ZFAND5, ZFHX4, ZFYVE28, ZHX3, ZNF423, ZNF704, ZNRF3, ZSCAN25
Column: mmc1.xlsx-TargetScan-Unnamed_17
Caption: results of the all target genes according to of each miRNA are given in **Table S1**  Table S1SARS-CoV-2 miRNA targets according to miRDB, TargetScan and miRanda analysis

Genes (312): ABCC1, ABLIM1, ADAM17, ADAMTS6, ADAMTS9, ADGRF3, AFF2, AFF3, AFF4, AKAP5, ANK1, ARHGEF12, ARHGEF9, ARPP19, ASB14, ATP13A3, ATP2B2, ATP8A2, ATRNL1, B4GALT5, BAG5, BAGE3, BAHCC1, BAZ2B, BCL2, BMPR1A, BMPR2, BPNT2, BRINP3, BRWD1, BTBD1, BTBD3, BTG1, C1S, C1orf21, CAMK4, CAV2, CCNJ, CD200, CD28, CDC14A, CDH11, CDK14, CDS1, CEP170, CHST1, CLASP2, CLDN2, CLEC12B, CMIP, CNNM4, CNOT3, COL11A1, COX7A2L, CREBBP, CREBZF, CRISPLD2, CSMD1, CTNNA1, CYB561D1, CYB5R4, CYYR1, DCAF17, DCAF7, DDX19A, DLGAP4, DLX2, DMAC1, DNM1L, DPY19L1, DYNC1I1, DZIP1, EAF1, EDEM3, EGR1, ELOVL4, EML4, EPB41, ERC1, ERP44, ESCO2, EYA1, FAM110B, FBN1, FBXW11, FHIP2A, FRAS1, FRK, FUT9, FZD5, GABBR2, GALNT16, GALNT4, GATAD2B, GDPD1, GEM, GLS, GMCL1, GPATCH8, GPR180, GRHL1, GRIN3A, GRSF1, GSE1, H3-3B, HDAC2, HDAC4, HIVEP1, HNRNPDL, HSPA13, IFRD1, IKZF4, INTS6, IRS2, IRX5, JADE3, JUN, KANSL1L, KANSL2, KCMF1, KCNA1, KDM6B, KHDRBS1, KLF12, LARP4B, LATS1, LCE5A, LDLRAD4, LINGO1, LMO1, LONP2, LPP, LRP8, LRRC57, LRRC58, LRRC7, LZTS1, MACF1, MAGI2, MAL2, MAML1, MAP3K3, MAPK1IP1L, MBOAT1, MCU, MDGA2, MED14, MFN1, MGAT4A, MINAR1, MIPOL1, MPP7, MSC, MSL2, MTMR3, MYCN, MYT1L, MZT1, NAALADL2, NAPB, NAV2, NCEH1, NCK2, NET1, NEXMIF, NFIB, NFIX, NPHP4, NPTX1, NPY2R, NR2F2, NR4A2, NSD2, NUDT12, OAZ2, OGA, PABPC4L, PALM2AKAP2, PAPPA, PAX3, PCDH19, PCDH7, PCDHA1, PCDHA10, PCDHA11, PCDHA12, PCDHA13, PCDHA2, PCDHA3, PCDHA4, PCDHA5, PCDHA6, PCDHA7, PCDHA8, PCDHAC1, PCDHAC2, PDIK1L, PER3, PHKB, PHLDA1, PIGU, PIK3R1, PKNOX1, PLCL1, PLEKHO2, PNRC1, POGLUT3, POLR3F, PPIA, PPP1CB, PPP1R8, PRTFDC1, PTAR1, PTBP2, PTER, PTGR3, PTPRJ, R3HDM2, RAB11FIP5, RAB12, RAB43, RAB6A, RABEP1, RABGAP1, RANBP9, RAP2C, RAPH1, RBM47, RECK, RFX5, RFX7, RHOBTB3, RNF144A, RNF213, RPS6KA2, RUNX2, RYBP, S100PBP, SAMD4B, SCD5, SELENOT, SETD7, SH3D19, SHB, SLAIN2, SLC12A5, SLC13A1, SLC25A13, SLC30A7, SLC35F1, SLC4A4, SLC9A2, SMAD3, SMAD4, SMDT1, SMG6, SNX2, SOCS1, SOX11, SP3, SP7, SPRED1, SPRY3, SREK1IP1, SRGAP3, SRPK2, SS18, ST3GAL6, STC1, STRA6, SYT1, TAFA5, TBX15, TBX2, TCF4, TET3, TFAP2B, THRB, TIMP3, TMEM255A, TNFAIP8, TNFRSF10B, TOE1, TOR1AIP2, TOX, TOX2, TPM4, TRAF3, TYMS, UBE2D2, UBE2D3, UBE2H, UBR1, UBR7, UQCRB, VAPA, WIPI2, XKR5, YIPF4, YTHDC2, YWHAH, YWHAZ, ZBTB1, ZBTB18, ZBTB20, ZBTB40, ZBTB46, ZC3H6, ZIC1, ZIC4, ZNF202, ZNF449
Column: mmc1.xlsx-TargetScan-Unnamed_18
Caption: results of the all target genes according to of each miRNA are given in **Table S1**  Table S1SARS-CoV-2 miRNA targets according to miRDB, TargetScan and miRanda analysis

Paper: PMC7773562 (part 2 of 4)
